Paper: PMC9315138
Gene lists read by software from the paper's tables and supplementary files (Rummagene). Names were converted to human gene symbols, whatever the organism studied; row order is not kept.

Column: HEP4-6-2182.nxml--Primers
Caption: Total RNA was extracted from SMMC‐772**1**  Forward and reverse primers of genes for real‐time polymerase chain reaction amplificationGAPDHENO1ENO2LDHATNF‐αALDOAENO3MLKLTNFAIP3JUNBCASP7TRAF5
Genes (11): ALDOA CASP7 ENO1 ENO2 ENO3 GAPDH JUNB LDHA MLKL TNFAIP3 TRAF5
